Paper: PMC4828805
Gene lists read by software from the paper's tables and supplementary files (Rummagene). Names were converted to human gene symbols, whatever the organism studied; row order is not kept.

Column: 12861_2016_108_MOESM5_ESM.xlsx-d2-Unnamed_1; 12861_2016_108_MOESM5_ESM.xlsx-days_comparison-Unnamed_1
Genes (16): PPY, SOX9, KRT19, RFX3, SOX17, FOXA2, CFTR, GAPDH, GCG, NKX6-1, NKX2-2, PAX6, POU5F1, PDX1, NANOG, RFX6

Column: 12861_2016_108_MOESM6_ESM.xlsx-2_d_0_001_PLO-Unnamed_1
Genes (17): PDX1, NKX2-2, NEUROD1, CFTR, SOX17, PAX4, RFX3, KRT19, RFX6, NKX6-1, NANOG, GCG, FOXA2, POU5F1, SOX9, PAX6, PPY
